Paper: PMC12170858 (part 2 of 3)
Gene lists read by software from the paper's tables and supplementary files (Rummagene). Names were converted to human gene symbols, whatever the organism studied; row order is not kept.

Column: 43856_2025_934_MOESM3_ESM.xlsx-Table_S6-Table_S6_Clinically_actionable_genes_used_in_the_study
Genes (293): AXIN1, H2BC4, SMAD4, ETNK1, FAT1, FOXL2, ABL1, FAAP100, CHEK2, ATM, NCOR1, KEAP1, GNA13, LATS1, PTPRB, GNA11, PDGFRA, ALK, TP53, MAP2K1, CYLD, CDKN2A, IGLL5, SPOP, TNFRSF1B, CD70, PIK3CD, FANCG, HDAC2, MAP3K1, MEN1, TNFRSF17, SPTA1, KMT2A, NOTCH3, IRF4, GNAS, FANCC, ATR, EP300, FANCA, RET, CCR4, NFKBIA, FANCI, NOTCH1, APOB, IDH2, ETV6, PBRM1, NSD2, DIS3, CHEK1, CD28, CEBPA, BTG1, NFE2L2, CSNK1A1, SF3B1, AKT1, TSC2, CIITA, TNFRSF10A, FGFR4, CARMIL2, NFKBIE, SLX4, TNFRSF14, SDHB, MYD88, KLF2, CTNNB1, KMT2C, MSH6, RFWD3, ASXL1, PLCG2, H3C2, EGFR, PIK3R1, RPL22, ERBB4, CASP8, CD79B, DDX3X, ZEB1, KDR, SRSF2, IDH1, B2M, POU2F2, ZNF750, P2RY8, S1PR1, PALB2, BRCA2, CDKN2B, SAMHD1, FGFR2, LATS2, SETD1B, H2AC6, PRKAR1A, RHOA, FLT3, BRCA1, SETBP1, CDKN1A, MLH1, PRKCB, SMARCA2, FANCL, ACVR1, ALB, CSF1R, TCF7L2, ZNRF3, NFKB1, ESR1, VHL, BCL2, RUNX1, PTPN11, NOTCH4, H1-4, HRAS, COL2A1, JAK3, PRDM1, RAD54L, SDHC, TRAF3, H1-2, CD79A, FOXO1, H1-5, MXRA5, KRAS, CHD2, BCL7A, UBE2T, EED, NCOR2, NBN, TERT, DNMT3A, NRAS, FOXO3, CREBBP, RAD51C, MTAP, USP8, FANCB, RAD51B, BRAF, PMS2, STAT5B, PIK3CB, H3-3A, EBF1, IRF8, CARD11, MUC6, PIM1, MED12, MYC, SMARCA4, TENT5C, FAS, SUZ12, TET3, SPEN, CCND1, MYH9, MTOR, ATRX, FANCF, FANCE, KDM6B, LYST, MET, TET2, WT1, H1-3, BAX, SDHD, BAP1, CDKN1B, PIK3CA, SHH, H2BC12, TRAF7, BARD1, KIT, FGFR1, BIRC3, TRAF2, FANCM, STAT6, NPM1, PPP2R1A, POLD1, MRE11, MSH3, ROS1, CHD4, PLCG1, RB1, NOTCH2, XPO1, BTG2, KLF7, PTEN, CSF3R, MSH2, STAT3, TAF1, MAD2L2, ELF3, DAXX, FBXW7, RDX, ARAF, S1PR2, ARID1B, POLE, CIC, BCL10, BCOR, FOXA1, MGMT, KMT2D, JAK1, SGK1, H2AC17, FOXA2, FGFR3, ARID1A, BRIP1, SETD2, TET1, BTK, VAV1, SMARCB1, MEF2B, SMARCC1, ARID5B, ELOC, RAD51D, GNAQ, CDK12, ERBB3, U2AF1, BRD7, TSC1, GATA3, EZH2, RNF43, KDM5C, ID3, CDH1, LRP1B, TNFAIP3, PDGFRB, EIF1AX, TBL1XR1, SMO, SDHA, NF1, PTPN6, ERBB2, SP140, SOCS1, CTCF, NF2, ARID2, CTSS, TMEM127, POT1, STAG2, APC, MAP3K14, XRCC2, TCF4, MAP2K2, KLHL6, KDM6A, CDC50A, MLH3, CD58, JAK2, STK11, FANCD2

Column: 43856_2025_934_MOESM3_ESM.xlsx-Table_S7-Table_S7_FF_and_FFPE_expression_correlations_for_differentially_expressed_genes
Genes (1215): MT1A, SBSN, PLIN4, UGT1A1, TENM3, L1CAM, HAND2, FOXQ1, AP1M2, BCL11A, PRSS8, IRF4, KLK11, FGFR2, ITGB2, HOXC6, AR, CXCL2, CPB1, MT1E, IVL, TFAP2C, SERPINA1, ACP5, NLGN4Y, RBP1, SRGN, COL12A1, POSTN, NR1H4, PTGDS, KCNJ15, VSIG4, CXCL17, ZFHX4, CD22, OSR2, C4BPA, C1QA, CILP, G0S2, RIMS2, CD2, GMFG, SFTPB, SLIT3, DDC, HLA-DRB3, SPOCK1, CGN, PPP1R1A, S100A1, C3, CD248, AGR2, PRELP, PLIN1, COL16A1, RBP4, CXCR4, EPPK1, JCHAIN, CAPN6, ITM2A, ANK2, IL32, FCRL5, NPNT, SCGB3A2, CREB3L1, FXYD3, VIL1, PLAC8, C1S, PDPN, VGF, CPA4, CXCL3, UGT1A6, SERPINB13, MKI67, GDA, UTY, COBL, CLDN7, NRXN1, CLDN3, THBD, FHL1, FAM25A, KRT81, CD14, PRG4, BCAT1, PROM2, STEAP4, SELENOP, AZGP1, SPRR2G, IL1R2, TWIST1, GZMA, TNNI2, CPS1, SERPINA3, MME, CACNA1H, DUOXA1, PLP1, GSTA2, HP, ADGRD1, PAX8, PLEK, IFI27, MS4A7, TFPI, DMBT1, GIMAP5, EEF1A2, HCLS1, WDR72, TRIM29, FMOD, HTRA3, SLC2A2, COL17A1, CCDC141, KCNJ16, BASP1, TNNT1, PI3, RHOV, CD24, SPRR2A, KRT6C, IL2RG, SLPI, BCAS1, DIO2, MMP7, ADH1B, CYP2A6, SERPINA5, KRT2, SERPINE1, EGFL6, SCN7A, FGD5, ADAMTS2, PAGE4, STAB1, SLC34A2, MFAP4, LSAMP, MYH14, FUT6, NTRK2, P3H2, SERPINB5, NTRK3, TFF3, MYBL2, PTHLH, C6orf132, MACC1, HAVCR1, HBB, MEIS1, MYB, REG1A, ELF5, GRHL2, HOXB6, ADAMTS1, FABP3, F13A1, CARD16, ABI3BP, CD36, MUC4, SFTPA2, B3GNT3, SIK1, SLIT2, MYLK, PGC, KRT17, CD200, SPINK5, CLEC3B, DSG3, PRLR, LYZ, NOX4, CAPN13, APOA1, HSPB6, FBLN2, S1PR1, KRT15, LTB, SLC6A14, MMP1, LIMCH1, TUSC3, SFRP4, KLK6, ASPA, PXDN, IRF6, PEG3, SLC17A4, LOC102724971, SLC3A1, CAVIN2, HLA-DRB5, DPYSL3, TNS4, HNF4G, MYH11, PERP, PLXDC2, ANPEP, MELK, AMBP, PDZK1IP1, SMIM22, FOLR2, RORC, APBB1IP, OSR1, SERPINB3, GEM, CLRN3, GUCY1A1, TCF4, BOC, SMIM24, FAT1, LIF, ROS1, PIP, SOCS3, KRT10, C1QC, COXFA4L3, FLT1, CPED1, NRCAM, MGP, GYPC, S100P, ARSL, NKX2-1, ALPL, F5, RGCC, CALCRL, NLGN1, ISLR, FHL5, HMGA2, RASEF, PAX5, CEP15, ENPP2, GLYATL1, LRP2, F3, CAPN8, SLCO2B1, KRT20, MASP1, ADH1C, MUC13, NAT8, COL14A1, C1orf116, RNASE1, IL2RA, ADAMTS12, BICDL2, MAOA, AQP1, MZB1, IGFBP7, FMO3, VTN, PHF21B, RRM2, MT1H, RNF128, DPP4, CALML5, LRRC32, NQO1, EPHA7, POF1B, TYRP1, RAB25, HHLA2, LOC102723407, RIC3, ATP13A4, HSPA1A, CYBB, SORBS2, FCGR2A, HOPX, SERPINB7, NID2, NNMT, IKZF1, SFMBT2, SPP1, FBP1, PPARGC1A, SPON2, CPXM1, CYP4Z1, VNN1, DCT, FOXA2, CYTIP, SFTA2, RPS4Y1, WIF1, TIMP3, MEDAG, CALD1, ZEB2, CSF1R, CLDN4, BMP7, ATP2C2, SLC27A2, TFAP2A, CDH17, ANXA8, SELENBP1, HOXB9, FGFR3, APCS, BST2, CSTA, MET, LCP2, IL7R, CADPS, MMP13, EYA2, RUNX1T1, DUSP1, HSPB8, DLK1, LAD1, PLVAP, SAA2, AFF3, RCN3, ALDH1A1, CXCL14, SFTPD, LY6D, LAMC2, CGNL1, KRT6A, FAM110C, SHANK2, ARHGAP15, MMP9, FLG2, DMGDH, EGFR, HPGD, MMP3, CRP, FSTL1, ZFY, NAPSA, S100B, SULF1, TMEM47, CXCL12, OLFM1, KCNJ8, CPE, SPI1, SFRP1, ADAM33, SLURP1, SOX5, SLC7A8, HLA-DRB4, PRKG1, LRATD1, CSF3R, ACSM2B, VTCN1, RGMA, RERG, SYNE1, ADGRG6, SRPX, IGF1, CACNA1D, CCL21, IGF2BP1, TACSTD2, FGL1, ACTA2, NOVA1, SFN, C5orf46, AKR1C1, EBF1, LAMA4, SLA, KRT23, GAS1, CNTN1, DEFB1, CD74, MARCO, SNAI2, AIM2, TMC5, GIMAP7, LIFR, LCP1, MUC12, PLEKHS1, DCDC2, CDO1, SALL1, TENM1, DSC1, GDF15, PGR, SCNN1A, PIK3C2G, HNF1B, LYPD6B, GSTP1, TMTC1, BHMT2, CCL14, DCD, SPARC, SPINT2, IGFN1, RGS1, SLC28A1, FGA, LGALS7, COL6A3, CYP2J2, PECAM1, IGLL5, PCOLCE, COXFA4L2, IL1RN, APOE, PDK4, CNR1, HMCN1, ALOX5AP, KDM5D, LAPTM5, ARHGEF38, CPXM2, SLC7A2, BPIFB1, PTGER3, PKP3, TCEA3, SLC8A1, FCGR3A, CCND2, FGR, SFTPA1, WT1, HOXB8, CA4, XAGE1B, S100A9, CTSE, THY1, HOXA9, SDC2, MAP2, A2M, GCNT3, CYP4B1, RAMP3, APOH, GC, HPN, TNFSF10, ALB, IGFBP4, PTN, TYROBP, APOC3, FBN2, SLITRK6, CALML3, MUC3A, IL6, PI15, BAAT, GASK1B, RAMP1, SAA1, ELF3, SERPING1, IGFBP3, BNC2, ANXA8L1, SYT7, ARHGAP8, SPRR2D, IRX3, ITGB6, BGN, CES1, TRIM31, FAM107A, CCN1, FYB1, WNT7B, RAB17, COL5A1, MLPH, EFEMP1, CXCL9, EPS8L3, G6PC1, HRG, MNX1, MXRA5, ALDOB, SORBS1, MT1G, FGG, LGALS4, KRT14, DLX3, PRRX1, CHGB, CFD, AOC1, VWF, CDKN2A, PBX1, PEG10, IFI16, AGT, ITGB4, KLK5, AOX1, PRR15L, SACK1B, ST14, DPT, PRSS3, SNRPN, UGT1A9, CYP19A1, EYA1, ANO1, POTEF, SLC19A3, PCDH7, C4B, ABCA6, CDH11, CCL3, LSP1, ANKS1B, TFPI2, MYO7B, CST1, MPZL2, CLIC5, MAOB, SLC17A1, CTSS, SFTPC, FOSB, SEMA3E, PHGR1, SERPINB2, FCMR, AEBP1, SYT13, KRT18, TSPAN1, GPR15LG, SPINK1, HLA-DRB1, CEACAM7, SNCG, DLX5, FXYD2, IL33R, SCGB3A1, FABP7, SLC40A1, ERBB3, TMEM45A, LYNX1, CLU, MS4A6A, TTR, TFEC, SAMSN1, ALDH1L1, A1CF, CXCL8, TOX3, IDO1, LRRC15, TAT, RGS5, DKK3, CLEC3A, CRIP1, SPRR1B, CD70, FLG, SMOC2, APOC1, AHNAK2, DLC1, SPN, MAL2, CFH, FNDC1, AQP4, OLFML3, CXCL1, ADGRF1, CHL1, PSG4, ADGRL2, CRTAC1, NRP2, ITGBL1, CNN1, KRT19, SNAP25, FOSL1, MMP12, ANKRD1, APCDD1, ERBB4, GPC3, THBS4, KIF1A, ITIH2, HSD17B2, ANTXR1, CDH1, TBX5, CD79A, KRT8, CYP24A1, CYP2C18, WFDC5, ANOS1, FAM3D, HLF, ALDH3B2, CIITA, SFRP2, TUBB2B, TNXB, CDH3, TNC, NRG1, COL5A2, EDNRB, FN1, TPSB2, NTM, CASP14, BEX1, SPDEF, CLDN10, SCEL, USH1C, ESM1, KLK8, PRAME, KRT1, CDH5, VGLL3, S100A8, GREM1, GSTM1, ACKR1, WIPF1, SCGB1A1, CARTPT, SDR16C5, RBMS3, KRT7, SLC22A3, ARHGDIB, AKAP12, LMOD1, CD52, HOXD10, COL6A1, NCAM1, FABP4, TUBB3, AQP3, KRT5, C6, AGR3, PTPRM, CFTR, SCGB2A2, C1R, RHOJ, SPARCL1, COL8A1, COL15A1, CXCL5, CLEC14A, APOD, GZMB, C19orf33, CD93, KNG1, ARL14, ID4, COL4A5, LTBP2, CYP3A5, HTRA1, PDZK1, CDH6, DMKN, SLC47A1, AHSG, SERPINE2, KCNE3, ZNF521, KRT6B, FOLR1, TPSAB1, PROX1, HEPH, TP63, BCHE, ADAM12, CYP2C9, PLAU, CCR7, WNK2, PLG, SPRR3, MAPK10, AKR1B10, WDFY4, ATP1A2, FAP, KRT13, GATA3, CA2, C1QB, PARP15, KLK10, ORM2, PDGFRA, RHEX, HLA-DQA1, NECTIN4, MUC15, REG3A, AKT3, SVEP1, HGF, IL33, GSTA1, UGT1A5, OLFM4, SOD3, SLC1A2, KLF5, GRIK3, ANXA3, CCL18, BBOX1, SCARA5, FAT2, CD84, KYNU, CYP3A4, LCN2, PTGIS, IGF2, PKP1, OLR1, KLK7, DAB2, PODN, PRKCB, TSPAN8, KRT80, CELF2, APOA2, DPYS, SLC4A4, TC2N, CRABP2, PSCA, FPR3, MDK, CCDC198, PCLO, CYP4A11, DACH1, ABCA1, TM4SF4, CD3D, CLDN1, LYPD3, EMP1, STC2, TMEM176A, EMILIN1, HBA2, STK33, TMEM40, GPC6, F11, VAV3, FBN1, FOS, LDOC1, PKIB, TRHDE, LRRK2, GJB6, CX3CL1, ATP2A3, UGT1A4, ACVRL1, CHGA, EPCAM, SPRR1A, ESR1, PCLAF, MRC1, LGALS7B, EMCN, HKDC1, KRTDAP, SLCO2A1, CXCL13, GREB1, ESRP1, NDRG2, CEACAM6, GABRP, S100A2, PROM1, HAVCR2, PAH, GGT6, MUC16, HLA-DPA1, BHMT, ANLN, ABCA8, BMP4, ZIC2, SLCO1B3, TTC6, MS4A1, PCSK1N, CALB1, MS4A8, GLYAT, SYNPO2, HOXA10, ZBTB16, ZNF385B, CKMT1A, MUC5AC, AOC3, LAMA2, ADGRL4, KCTD12, NPY1R, CCL2, C7, ADIRF, FOXA1, LBH, LTF, C11orf96, ADAM28, CD69, DPEP1, HLA-DRA, IKZF3, GLI3, TGFBI, GPM6A, CYYR1, SOX9, MYBPC1, GJB2, CAV1, TNNC1, PPP1R14C, TPX2, FXYD1, MPEG1, TMEM119, EVPL, CA12, SLC44A4, CKMT1B, AQP9, ESRRG, NLGN4X, MGST1, TMEM100, ANXA1, IL20RA, OSMR, HLA-DMB, DSC3, MLXIPL, LAMP3, DCN, CDC50B, SST, SPTSSB, SEMA6D, COL3A1, IRX2, ELAPOR1, UGT1A3, LDB2, OLFML2B, FAM25G, SCGB1D2, CRYAB, MYL9, FIBIN, CD53, TRPS1, CCDC80, AREG, MB, LYVE1, EGLN3, UBD, RASSF6, C4B_2, FABP1, FCGR2B, POU2AF1, CCL20, DSP, FDCSP, EFHD1, PIGR, KPRP, HLA-DQB1, SLC6A15, IRF8, MUC5B, PCK1, IGFBP5, CHI3L1, PDLIM3, LCE2B, CD48, PPP1R1B, FGF13, TNS1, TFF1, MUCL1, SH3RF2, GIMAP4, DHRS2, TPPP3, IGFBP1, PPP2R2C, ENPEP, RGN, IRAK3, ITIH5, SPINT1, LILRB4, TROAP, MYO1G, ALDH3A1, UCHL1, LPL, PCDH18, ADAMTS9, HOXC10, TMPRSS4, POTEE, MAF, CLDN5, COL6A2, UGT2B7, AKR1C2, AADAC, GFRA1, NEBL, CHRDL1, GAL3ST1, MISP, CRISPLD1, APOB, ACTG2, FLNC, CCN2, ZG16B, PIP5K1B, ELMO1, NDNF, TF, CFI, S100A7, BTNL9, GPX3, CFB, ABCC9, VCAN, DKK1, DEPP1, SPRR2E, IRAG2, FUT3, EMX2, MAFB, SERPINA6, S100A14, CD34, FMN2, RASD1, LAMB3, KDR, TJP3, MMP2, CCL19, DDX3Y, GJA1, FGB, ORM1, GAS7, EPB41L3, ALPK2, PPP1R3C, WFDC2, CYP2E1, UGT8, CRCT1, DES, ADGRF5, ACADL, FCER1G, NID1, FBLN1, USP9Y, PTPRC, CEACAM5, MMP11, GBP5, MSMB, SLC14A1, PDGFRB, SEMA3C, INA, LONRF2, PTPRZ1, EIF1AY, HIF3A, VIM, ABO, BICC1, SNCA, BCL2A1, BLNK, PDZRN3, ITGA11, MEOX2, ENPP3, TGM2, CKB, COL1A1, CYP2B6, PTPRD, PIEZO2, CBLC, GATM, EHF, SLAMF7, COL11A1, CXCL10, GPX2, DTNA, SCUBE1, COMP, NELL2, MMP14, LIMS2, MSLN, DCLK1, MT1M, FGF10, KIAA1755, INHBA, SDC1, CD163, VGLL1, FMO2, ACSM2A, ALDH1A3, TM4SF1, CDH2, ZNF208, ACKR3, REG4, EPN3, TMPRSS2, IRX5, FBLN5, COL4A1, HOXA13, UGT1A10, PRUNE2, TNFRSF13B, PITX1, CLCA2, AKR1C3, AIF1, GRIA2, DSG1, CRISPLD2, C4A, VCAM1, LRRC26, HGD, LUM, CNFN, HJURP, PMP22, RRAD, SCG2, S100A10, TCIM, UGT1A7, TOP2A, CLEC2B, GJB1, SULT2B1, CXCL11, HSPB7, FLRT2, EDIL3, MUC1, CDHR1, FERMT1, FXYD6, CYTH4, CCDC102B, LIPH, THBS1, FGFBP1, L3MBTL4, MFAP5, GPNMB, TAGLN, PLPP2, CST6, GNG8, AGTR1, THBS2, ABCA9, COL4A2, RARRES2, MSR1, COL1A2, EREG, HNF4A, FCGBP, HMGCS2, GALNT5, TMEM176B, HBA1, GPRC5A, HLA-DPB1, MAGEA3, KRT16, STC1, MECOM, QPCT, CARD11, LOX, ELN, RAI2

Column: 43856_2025_934_MOESM3_ESM.xlsx-Table_S8-Table_S8_Correlation_of_gene_expression_with_qPCR
Genes (99): TAP2, ITGA5, IRF1, LGALS3, TEAD3, CD4, HCLS1, ANXA1, CSF1, CCNB1, TIMP2, SERPINE1, NOTCH4, CD53, GPNMB, CNN2, CDK1, CFI, CTBP2, TMC6, TGFB1, LAPTM5, CD74, ITGB4, GAS6, PDGFRB, CCL2, CD40, PCNA, TIMP1, CD68, SERPINH1, WIPI1, FCGR2A, COL6A1, TYROBP, SEC11C, HEYL, ARHGDIB, COL1A1, GJA4, SPI1, PER1, PIM1, PTTG1IP, CSPG4, COL6A2, BNIP3, ACTA2, TNFSF13, CAV1, TGFB3, INPP5D, HLA-DMA, PCOLCE, MAFB, FZD1, RHOBTB2, RIDA, SIRPA, BTG2, XBP1, WTIP, RCC2, SPARC, RAC2, HLA-DPA1, TAP1, MMP14, BID, JAM3, CDKN1A, MYC, STMN1, HLA-DMB, AIFM1, GJA1, HLA-DPB1, DCN, TLE1, SOCS3, ENG, FRAT2, CDK2, CD24, HLA-DRA, VEGFA, LYZ, HES1, COL1A2, SQLE, ERBB2, CXCR4, FBLN1, PSMB9, UNC5B, PSEN2, TES, TEAD2

Column: 43856_2025_934_MOESM3_ESM.xlsx-Table_S22-Table_S22_Genes_with_ASE_expression_based_on_observed_somatic_mutations
Genes (17): PABPC3, CCND1, MUC19, RUNX1, DNAH3, BCL2, NXNL2, CSMD1, NRG1, DOCK3, APOB, CFAP47, CWC27, MYC, CDKN2A, TEX15, ADGRL3

Column: 43856_2025_934_MOESM4_ESM.xlsx-Figure2_gh-Gene
Genes (100): CTBP2, VEGFA, COL6A1, ERBB2, TGFB1, UNC5B, ANXA1, BNIP3, ARHGDIB, MMP14, TAP2, COL1A1, PER1, CDKN1A, ACTA2, COL1A2, TMC6, CDK2, INPP5D, COL6A2, SIRPA, CCL2, FCGR2A, CXCR4, SPI1, HLA-DRA, ITGB4, TAP1, AIFM1, CD24, HLA-DMB, TNFSF13, CSPG4, PTTG1IP, SOCS3, RAC2, GJA4, RHOBTB2, CD40, DCN, WIPI1, STMN1, HLA-DMA, PIM1, CD68, WTIP, RIDA, MAFB, TES, CSF1, CDK1, LAPTM5, PCNA, CAV1, ENG, SERPINH1, GPNMB, PSMB9, HLA-DPB1, SEC11C, TLE1, CCNB1, TIMP1, JAM3, PCOLCE, GJA1, HCLS1, BTG2, NFKB1, FZD1, FBLN1, PSEN2, TEAD2, TGFB3, NOTCH4, SQLE, HES1, LGALS3, BID, FRAT2, CNN2, TIMP2, CD53, TEAD3, HLA-DPA1, CD74, XBP1, TYROBP, SPARC, RCC2, GAS6, MYC, PDGFRB, SERPINE1, ITGA5, CD4, HEYL, IRF1, LYZ, CFI

Column: 43856_2025_934_MOESM4_ESM.xlsx-Figure2_l-Unnamed_0
Genes (15): FGFR1, DAAM2, MKI67, TRIML2, MXI1, PKM, ERBB2, MYC, PTEN, TUBB, PLN, NME1, ACTB, CD274, GAPDH

Column: 43856_2025_934_MOESM4_ESM.xlsx-Figure4_a-Hugo_Symbol
Genes (1665): ZNF423, CMSS1, AQP8, KRT33A, PRMT7, CA11, CLIP2, CACNA1I, FAT2, BTN1A1, ZBTB41, DDX3X, TAS2R42, HDC, SPATA31D1, CARD19, VWA7, RC3H2, SPATS1, PKHD1L1, ZNF467, ABCA13, CA14, RASAL2, TSGA13, PPA1, SOX6, ST6GALNAC6, MCF2, MAGED2, PTPRF, CRP, ASZ1, STAB1, ACTN2, PLA2G7, MEP1A, RABAC1, RASSF5, COL28A1, TMEM39A, FLNC, RLF, FRMPD1, ZNF283, DUSP23, KRIT1, PLA2G1B, RYR1, LILRA5, ZNF616, PDCD1, DGKG, TBC1D25, ZNF90, KCNG4, CPT1B, CACNA2D4, GRIN2C, CCDC137, RPA4, XIRP2, KRT35, NLRP10, PGM5, DIXDC1, ZNF707, REG1B, IL33R, HMSD, CYP4F22, KCNQ3, OCRL, URB1, COL1A1, MUC7, AMELX, TMEM270, GPC4, AP2A1, ZNF320, HELQ, TAF1L, ARHGAP32, SIX2, NQO2, PDPR, NUMBL, GABRP, ZC3H14, DHX57, CDH3, SDK1, PPT2, ARMC6, CEL, BLZF1, JRK, MAPK11, ERCC3, HNRNPCL1, KIF13A, PRR23C, XG, KRT10, SERPINB10, ADGRV1, VCX3B, FLT3LG, PCDHAC1, ITPRID2, ZNF880, COL14A1, OTOF, OSTC, THOC2, RUSC2, ZNF79, PIGN, ANO2, TRIM26, GLB1L3, MRGPRG, CD180, SBF1, AKNA, PPP2R3B, TFEB, POLH, FLG, ART5, COL6A5, RNF123, SF3B1, NOMO2, DNAH11, MS4A10, CALCB, ARAP3, HDAC9, CYCS, PLCB2, NDUFS3, PTPRT, ZBTB22, KYNU, RNF5, GRM5, C6orf15, C3, LOC102723407, CFAP74, NOD2, INVS, CRHR1, NXPE2, TMEM225, AJM1, KLK10, SYTL2, SCGB1C1, UTS2R, PLCG2, MYO9A, WIPF3, CAPN11, GPR161, STARD9, GFRAL, GRID2IP, SHISA7, ATP7A, BBS2, PIK3CG, SEMA3A, CLCN1, GPC6, C16orf78, USP35, TET3, GPSM3, GGA1, DNALI1, COL22A1, ARMC9, LDHB, GPR68, PXDC1, NOS1AP, PTCHD4, ZNF721, MAGEB6, STYXL2, TMEM269, ZMIZ2, CCHCR1, CDH13, SERPINE1, TRPM1, TNPO3, PALB2, TTC3, CDH11, ADAT1, CREB3L2, NOX5, RPL18, FOXRED1, ARMCX3, YDJC, NOL4, ARHGAP33, EML2, ZNF124, HYLS1, NUP205, BRINP1, PCCB, SYT2, HUNK, DUSP2, PSMD8, DHCR7, PSMD3, ATG2A, TSN, SCARA5, ABT1, PLEK, SMARCAL1, H3C6, TBC1D9, BORCS5, TCP10L, LTBP2, HERC5, SPATA33, MICAL1, NOTCH1, PIP5KL1, FNDC8, PLEKHB1, DNAH8, SLCO1A2, CEACAM8, FBLN5, NET1, PYGO2, FMNL2, ANKFY1, PCLO, EIF3M, ZNF28, CUTA, SCML2, ABCC9, EXD2, FBXO40, KCNN3, NOTCH4, OTOA, XIRP1, MGAT4A, STAB2, IFT38, IGLL5, MROH1, CEP350, MSH5, NCAPD3, PPP1R3G, APLP1, MICOS13, FBXO47, UNC13C, PSMC3, DHODH, PNLIPRP1, AGBL3, ASMTL, LPXN, CNBD1, POP1, RPS6KA2, CDON, H1-5, ZNF460, NSMCE2, TGM3, RIMKLB, RGSL1, EIF2S3, RPS6KC1, FASTKD3, IL21R, SERPINA1, EDEM1, MS4A6E, EP400, ARHGAP24, DYNC1H1, PKD1L2, NLRP9, CELSR2, GGT1, MRE11, UBQLNL, MAPK8IP2, DOCK3, CFAP77, CHFR, DHRSX, SAV1, CCKBR, SPTSSB, CEP250, PCSK7, PRPS1L1, ZNF415, CPNE7, REST, NOP9, ENPP5, DCHS2, SEC14L6, DCP1B, CPLX3, OCSTAMP, NLRP4, C1QTNF9, NAMPT, SLCO1B1, TTC28, LAMP2, ZNF737, AHNAK2, RASEF, PLCD1, PRDM11, TRAPPC3, POMT1, ZFHX3, DKK1, ZBTB2, CATSPERG, TAPBP, PRICKLE4, SALL3, KIAA0319, PASD1, GTSE1, H4C8, ARSH, CCR2, TENM2, HRH1, NPAS3, SERPINA9, C16orf96, SRARP, CDSN, CLASRP, UGT2B11, CCPG1, MPEG1, ZFHX2, EN2, ZNF850, TNFRSF8, ZNF202, SALL1, SHOX, TNS3, ZC3H4, BTN2A2, BNIP5, KCNA4, TGFB1I1, PJA1, MDGA1, PABPC3, LGALS4, SSH2, KMO, SPEF2, MYT1L, ARHGAP29, LGALS13, TRABD2A, MAB21L3, ZNF470, MEI1, ADAM19, SRPRA, CCDC85A, KCNK13, DNAI4, DPP6, ZNF548, SPO11, CDK15, EDRF1, ANAPC2, TBC1D22B, LIG3, ALG13, KLHL38, RNF130, ZNF33A, TRIM25, DMRT2, HIVEP1, ZNF101, MCF2L, NSUN7, NOX4, TRIOBP, PPP1R15A, MICB, MCTP2, MGAM2, KREMEN1, ZHX3, PPP1R18, SSRP1, P4HTM, BTG3, SOFU1, CBLN1, VCX3A, PSG11, SSH3, NRXN1, NTRK2, MYO5B, ZNF516, SRSF1, TFE3, PCNX1, FOXP1, TTLL11, AMHR2, RADIL, DOP1A, CNTN6, ATP12A, PRAMEF9, TP63, AOX1, MASP1, LRP1, USP10, BRWD3, GTF3C3, TRIB1, SF3B2, FN1, AMER2, SEZ6, THBD, DCAF12L1, NEFM, FLNA, CNGA4, TLE6, PLEKHA7, SUSD4, POM121L2, DRC1, TEX44, SAGE1, FRMD1, C1QB, PRDX5, GGTLC2, OTOG, SZT2, PGAP6, DNAJA3, PRUNE2, ADCYAP1R1, ATAD3B, SRCIN1, ZNF275, CACNG7, IGSF9B, SYT5, PPFIA4, CRYBG1, SLIT3, DKK2, GP1BA, MAP7D3, RGMA, DYSF, SETD1A, RHOBTB2, MAGEA8, FGD1, C10orf120, RGL1, SPOCD1, HEBP1, RB1, LAMA3, EPB41L2, CYP2S1, H2AC11, SCAPER, INCENP, KDM1B, RAC2, ZNF541, OAF, PEAK1, ST8SIA3, ARFRP1, RYR3, OPHN1, KPRP, PIEZO1, HAS3, FGFR4, ENTPD8, SPTBN2, TBC1D3F, SIK3, CUL1, UQCC1, MAGEA6, NLRP13, MUC21, PCDHA11, SH2D3A, USH1G, FHOD3, NAALAD2, MPPED2, ZFP14, SEC24D, MYT1, WWP2, RFWD3, CECR2, PCNX4, ZNF18, GPRC5B, FBN1, ELL, MYCBP2, SRCAP, NLRP5, NPIPB15, PDHA2, KLK15, SIRT5, SURF1, ABCA4, ZNF22, TAF7L, KIF19, PPP1R26, MAU2, MUC3A, HEG1, PIM1, MYH6, PCDH19, ADGRL2, FGD2, STK3, STIP1, PPP1R12C, LRP2, CSMD1, CCDC91, PIGO, CTNNA2, RBBP7, TERF1, MYO15A, RPTN, ARID4B, KDM7A, EDIL3, MAGEL2, TRIM60, IFNB1, ADGRG5, CLCN2, SEMA4C, PXT1, ITGA9, JHY, ZNF862, PLA2G4A, KLRF1, ABCA7, SAMD9, RING1, MYH15, PRDM16, PKD1L3, BMP5, VPS9D1, CTTNBP2, FLG2, CARD6, C11orf21, TPO, PAG1, SATB1, TPTE, ARL16, DMBT1, ABCA3, ARHGEF11, NXPE1, H2BC7, ZNF264, GPR179, DCAF12L2, VARS2, AMPD2, SIGLEC12, PCDH20, ZNF648, LANCL2, MAGEB18, DEDD, MAOA, ZNF713, PTCRA, DOCK1, NME4, TPI1, MRTFA, TSPAN32, ADAM29, BSPRY, NEDD9, MANEAL, ZNRF4, SCAND3, SMPD3, NUP98, KATNA1, LRRN3, FCGR2C, UBR5, FBXW12, EPHB3, APBB1, SPATA13, DOLPP1, CLDN34, DNAH6, ANKK1, LTB4R2, ADAMTSL2, ATXN7L3, SPANXN2, AMER3, OLIG2, PHLPP2, GFRA4, DNAH3, CACNA2D1, FERMT1, KLK13, AQP5, SFTA2, GAB2, ELAC1, PHKB, NAPG, NLRP7, LIMD1, KATNB1, SDR42E1, SPATA19, FOLR2, CCN5, RAPGEF5, DISP3, ITLN1, EML3, RFX1, TOP1MT, MUC22, B3GAT1, VPS16, MGAT5B, SRPK1, CCNT1, HEPH, TANGO6, SRMS, KPLCE, CACNA2D3, C4orf50, PTPRC, SHE, BUD13, TPST2, BCAR1, NUP93, ALDH5A1, VCX, EPHB2, MKNK2, ACACA, PLIN1, VPS13B, DCPS, ITGA10, ADAMTS20, TMEM212, NPSR1, DCC, SH2D2A, TTC24, FASN, ATM, MYO15B, CCDC40, HMOX2, ABCC11, RELN, BCHE, DYNC2H1, GAREM1, GLDN, PTPN6, PKD1L1, IGSF10, CHP1, CACNG4, LRRC53, SCN7A, FUT3, GPANK1, DAW1, AJAP1, PCNX3, ADAM28, NSUN4, XPO5, ZBTB3, RGS1, CBLL2, HEPN1, MYBBP1A, FAT1, USP28, CROCC, SIDT1, ITPRID1, PCBP3, CES1, CAMSAP1, PC, TPM1, CD22, REXO1, ATG9B, KIAA0319L, SNRNP200, PNMA3, NDUFV3, KPNA1, LDLRAD4, ATP8A1, TLR8, FOLR3, ATP10A, TPM4, SPIN4, EIF5, PARVB, EPS15, TRIO, RREB1, GLG1, LINS1, LPCAT1, XPNPEP2, SCRIB, USP17L7, ANGEL2, FRMPD3, DLG2, CARMIL3, ADGRL3, UBXN10, ACAD10, ADAMTSL3, TMEM38A, BIRC6, PHC1, SMG8, TFR2, LGALS2, MBLAC1, GLYAT, PHF19, NDUFS6, PSMB11, ABCB4, DOCK7, BTK, SMG5, WNT11, TNFRSF25, IKBKE, CSF1R, F9, CATSPER1, VLDLR, C8orf76, NOSTRIN, ADGRG1, WDR90, DPYSL5, ACSM2B, PTPRR, LRRC7, SYNGAP1, MET, NUDT14, TNXB, GAPVD1, RWDD2B, NLRP12, GALNT5, GRIN2A, MEF2C, SYT3, AGFG1, MUCL3, VPS35L, RNF20, NFATC4, OSGIN1, DPP8, VPS11, DLGAP4, GIMAP5, GATAD2B, ADGRF4, TPH2, ACHE, AXL, GORASP2, P3H3, DPEP2, TIRAP, CRACDL, HADHB, ADRA1A, ATXN1, CAVIN1, KCNJ15, PXDNL, TTBK1, MOSPD3, LSM11, GUCY2F, ICAM1, ZNF91, ENPP4, TIMM23B, COL4A6, WDR46, NR0B1, STON2, GALNT18, AMZ1, UNC13B, CCDC102A, TENM4, PNPLA1, ATMIN, MED22, SYNM, MYO18B, CMIP, EXD3, ACSF2, HSPG2, PKN1, PEX6, MUC2, EIF2AK4, ACTL7A, NRROS, MYLK2, PIK3C2B, ZSCAN18, ZNF839, HM13, G6PC2, LIM2, EHBP1L1, GRIA1, PTK2B, TEKT4, VWCE, LPIN3, SCARF2, FSIP2, CASP4, PSMA8, FBXW9, RGS6, PCDH11X, PCDHB4, HELZ2, TREML4, PNMA6E, COL7A1, GLIPR2, CDKN1A, SPDEF, SYT14, MACF1, SPDYE16, FZD7, BCAR3, SYT11, MUTYH, ALDH1A1, PSG1, KHDRBS1, NWD2, TP53AIP1, GFI1B, SEMA4G, PPIL1, GMDS, STARD8, HDAC4, ISLR, SOX13, PRRC2A, CC2D1B, MAP7D1, RABL6, AKAP6, TAF1C, ZSCAN5B, CUBN, TRAF1, SELENOS, MRGPRX4, PYROXD2, NHSL2, PLD1, AGAP6, GRAMD1A, GEMIN5, PCSK5, TSHZ3, TRIM16, RPRD1A, KLHL31, H3C1, PANX2, TG, HERC2, RTN3, MYO7A, AP3D1, EPS15L1, NFIX, NFIC, OCLN, ZNF671, ACO2, PRR32, TLN1, MALRD1, PIGT, GRIP2, OSBPL9, NRF1, TSBP1, SCN3A, ESAM, ZNF778, NLRP8, ZNF217, UROC1, CD99, PRRX2, ZNF326, COL4A3, NOSIP, RBMXL3, ACTN3, MAP3K14, MEGF8, PUS7, MUC4, CEP295, LRRC3C, ARFGEF2, MTCL2, CDYL2, CTAG2, VASH1, COL6A1, FIBCD1, SUN1, CHRDL1, RIC8A, ZFYVE1, ABCA9, MAGEB6B, RBP1, FAM47A, MZF1, CIC, WDR26, PTGER3, FAM111B, VEGFC, TSPAN4, DDC, FOXF2, ADGRL1, ZFP64, KIF3B, ELFN1, INTS6L, BRINP3, C2orf68, FYRD1, SERPINB1, CACNA1C, MLN, PIN4, OSBPL11, NLRX1, SOX15, INTS1, TOP6BL, KHK, FGFR2, MICAL2, ITGB6, TTPAL, TREML1, BTNL2, PTK2, PDE1C, ZNF69, NLRC3, PLA2G4D, METRNL, RAPH1, TTC13, MNX1, MGAT3, MYH11, ZNF281, NHERF4, HOOK3, CYP2C9, KCP, PAPPA, HYOU1, RGP1, PLCXD1, CPA3, ZP4, AHRR, FTHL17, KSR1, C11orf96, PAXIP1, ZYG11B, RNF157, SERPINA6, CLHC1, ZNF490, FMOD, OXGR1, HHIPL2, ZNF615, ARSD, CFHR4, MSI1, MKRN3, KCNIP1, TMIGD3, KRT14, ALS2, CDH5, ELP1, STPG1, SACK1C, TAP2, NID2, PDE1A, BCO1, SLITRK5, CHRM2, TREH, OSR2, TRPV4, POU2F1, SMARCAD1, RBM34, CELA2B, USP9X, CNGA2, SMC2, NKAIN2, MUC16, EXOC5, CALN1, RIPPLY3, PRDM10, FCGR3A, ZMYND11, TTN, MMP2, TGFB1, PDIA2, PTCHD1, DIPK2B, ZNF845, GJA8, NDRG4, DCAF1, P2RY8, LAMP5, OGN, MEP1B, ZBED1, BPIFA1, ZNF726, POU2F3, MAN2B1, SHROOM2, NOTCH2, GNB4, OPRL1, GGA3, SMOX, MCF2L2, TMEM50B, ADARB2, SYT17, B4GALT2, MX2, APOB, FUNDC1, GPLD1, MADD, ACE, BPIFB6, AKAP8L, CETP, BARHL2, PRKAA1, TARS3, PSKH2, FAAH, NLRP1, ARRDC5, MAPKBP1, NXPE4, DBNL, EIF3G, TP53, ASGR2, NRG1, TRAPPC10, NXT1, MROH2A, USP20, SIDT2, IGDCC3, TENT5D, AFF2, EDEM3, FAT3, HECW1, ALCAM, SCN10A, TAF1A, RANBP1, EGFL8, ZKSCAN2, MROH6, LRRC4, DCAF11, PLSCR4, RESF1, SERPINA3, PKLR, TMPRSS4, CCDC33, ARRB2, BTBD9, CENPO, MTA1, ACO1, PDE11A, DNAH9, MAP10, OGFOD1, HDDC3, NAT2, THSD1, ELOVL2, HIVEP3, BCORL1, CFP, CYP4F2, CAMKV, MAGEA1, MAEL, NLRP3, ZAP70, HEPACAM, ULK3, RBM26, C16orf95, MMP28, COLEC10, FMN2, HAAO, ATP13A5, WHR1, TECPR2, VAC14, OC90, WFDC1, MAGEC3, TAB1, PML, ARL15, TFAP2A, TNPO1, CLCA2, PNPLA7, CNOT12, CLCNKB, PLD4, ARGFX, KLHL28, FCN1, XDH, ADAMTS8, ZNF530, ANO1, EPHA3, PLCG1, CAPN2, DSCAML1, DNASE1L3, MUC5AC, CD83, DUOX1, COL6A3, AGER, CACNA1E, GRIA3, ATG16L2, VCAN, DNHD1, TAF8, JADE2, ADAMTS13, LHX3, FAM217B, IFNL4, CLEC18B, TRPV5, SETD6, RETSAT, APOL1, ABCC8, POGZ, ZNF583, DOT1L, MUC19, CDYL, PZP, NPIPB5, NCOA1, CSTF2T, XKR7, BRAF, RBFOX1, PCYOX1, TSPOAP1, EXOC2, GRK5, CD163, SAMD7, APCS, GRHL2, IGSF1, TENM1, ZNF366, CSPP1, OLFM2, MGAM, CTU2, CHST6, TGFBR2, EMC9, PTCHD3, ZNF519, LMOD1, ZBED4, SHISA2, SS18, PRKX, CXorf66, NHLRC1, MAGEC1, INPP5F, PRC1, RNF31, DRC7, DEFB116, HIVEP2, ZNF438, DSG3, WDFY4, NFASC, RBM19, DNPH1, KCNK10, PLXNA4, FBXO39, NLRC5, SNAP25, CBLB, DNAI1, OBSCN, TNRC18, TUBB2A, STAT1, DUSP21, RHO, CPA5, ATP8A2, ITPR3, UBQLN4, PIGR, VWA5B2, IP6K3, WDR64, RNASE6, MEF2A, FA2H, KIF26A, USH1C, ZNF559, C2CD2L, ATP2C2, RHPN1, MLKL, FADS6, MTAP, PDPN, LONRF3, IL27RA, DNAH17, RTL5, SUMO3, TMEM214, TLN2, INPP5K, CORO7, EIF2B5, ZNF831, CC2D2A, INTS3, URB2, LANCL3, CAPN9, BMP6, ZNF614, UNC13A, SPANXB1, TASOR2, CTNND2, ZNF75A, AGFG2, SPATA31C1, AFMID, C6orf132, TAS1R2, NFATC3, CNPY3, ARHGEF12, ZNF280C, RANBP17, ZNF208, UBN1, P2RY10, ETV5, IL26, PPP1R3A, ATXN3, MUSK, FAM234B, SCN5A, EXOC3L1, APOL5, CYP2A13, FBXL7, SPATA21, CYP3A7, LRRC10, CEACAM4, CDK8, PPP6R1, MYRIP, NOVA1, ANLN, A2ML1, ZSWIM8, CALR3, KCNC1, IZUMO1R, GARIN5A, CATSPERB, SPPL2C, TRIML1, PEAK3, KRT76, SLITRK2, NLRP6, TLR9, CT45A10, IGSF9, C12orf42, ZNF469, BEST3, FSCN3, ARID1B, ACAT1, EBLN1, DHX35, AGO2, GON4L, CABIN1, NT5DC4, DSCAM, USP34, PCDHGC4, RPGRIP1, ADAR, EPHA8, GOLGA8J, GNL1, KDELR2, CNOT2, TLL1, OTOGL, ZCCHC14, ITPKB, ZNF629, APP, SH2B2, PITPNM1, DCDC1, CLEC18A, CD163L1, MUC17, PTRHD1, EPHA7, HINFP, HSPA8, INAVA, LIN7A, SERPINE2, SECISBP2L, SYNE1, NELFE, NRCAM, EXPH5, PIBF1, GJA10, NRXN2, SYNPO, RAD51B, TMPRSS13, TNNI3K, NUTM2G, HCFC1, SAMSN1, ADAM30, PCDHGA1, FCGBP, ASCC2, TRABD, CDH23, RGS3, LRRC14, KIF1C, FMNL3, CNGB1, PRDM9, TTLL6, TBC1D30, TM6SF1, UFL1, AGRN, APLP2, IGSF3, BSN, CDH1, GAD1, FOXP4, TAF9B, ARNT, FRAS1, MROH5, TP53BP2, EPPK1, KATNAL2, FOXF1, C1QTNF6, LPCAT2, ZNF536, ERICH6, ALAS1, H2AC4, FANCA, ADAMTSL1, ENAH, RSPH10B2, MBTPS1, DLEC1, DMD, PROCA1, MUC5B, CNOT1, RNF182, PDZD7, BAHCC1, DLX6, NXPH2, SUN5, CCDC185, ADGRE5, BRD2, DGCR8, DPP10, ZMYM6, CACNA1B, CPXCR1, KCNA6, GYG2, C16orf46, PSG4, NALCN, ELFN2, KCND3, VSIR, DERA, CCIN, PARP15, PAPPA2, TCF19, DEFB119, GLI1, ATN1, SPAST, TUBGCP6, CLDN12, MTNR1B, MC1R, FKBP15, KCNC2, ABL2, PLEKHO2, DGKB, MOB3B, PLCZ1, KCNH2, POLD2, ATAD2, CSAG1, LRP1B, H2AC1, NAXD, ARC, SYBU, ALDH1A3, CLSTN2, TASP1, ZNF716, ADNP2, GLI4, PRKRA, GAN, SEMA5B, SPEG, ERCC6, AGTRAP, DPP7, ZNHIT2, ARMC5, FGF7, GRIA4, CARD9, GPR174, IGSF22, MAGEB16, KLHDC4, SCYL3, PTK7, ANKS1A, DBH, IL17F, SCUBE3, LRRC8A, JAKMIP3, USP49, FNDC3B, FREM1, FIGNL1, DSP, SUPT3H, MMP26, CEACAM21, ABCA8, MKI67, ZNF610, IFNL2, HAGH, ZNF534, LRRC4C, MAGEB10, CLPTM1L, DTX3L, CPB2, DRP2, PNLIP, ARL4C, BGN, AQR, ALDH3B2, DUS2, FAM227B, LAMA4, SYMPK, ADGRG3, CLCN6, PRSS22, GPR101, CUL9, PLAG1, S100A7A, TMEM62
